Gene lists read by software from the paper's tables and supplementary files (Rummagene). Names were converted to human gene symbols, whatever the organism studied; row order is not kept.

Genes (13): BAX, BCL2, BCL6, CD44, CR2, LMO2, MME, MMP9, PRDM1, SKP2, SPN, TNFRSF8, TP53
Column: v1.xml-Table_1-Primary_Antibody

Paper: PMC3846529
